Gene lists read by software from the paper's tables and supplementary files (Rummagene). Names were converted to human gene symbols, whatever the organism studied; row order is not kept.

Genes (89): FAM117A ANGPT4 ATRNL1 ADAMTS8 CFAP20 ANO3 DHDH IFI6 GRB14 ARSG GAL3ST2 LYPD6B ASTN1 AHRR ALDH1A2 FKBP5 AIFM2 CHRNA2 DDHD2 FGD3 LY86 ARTN ABCA9 AUNIP HRC IL32 CACNA1A FLG HMCN2 ELMOD1 CCL22 CPNE3 CACNA1G LYPD3 FAM135B INTS2 AFF3 EPN3 CDKN1C DEPDC1 BLTP2 DUSP26 CTH IFT25 COL4A4 IQCN CGREF1 GLT1D1 BLMH GOSR1 GMPR CATSPERT CBLN2 GRAMD4 AVPI1 CORO2B KAT7 CASQ2 BCAS4 ITGA7 ANO1 GPC4 MCTP2 LRRC59 EDNRB GPSM2 CCDC170 INO80C GPRC5A HS3ST1 EME1 FXYD3 FNDC11 COL2A1 ADD2 LUC7L3 IL36R CLTRN IGSF9 KERA AMDHD1 CYP46A1 KYNU IL5RA DCDC2 ENKD1 BTN2A2 IKZF4 FNIP2
Column: sj-docx-2-tam-10.1177_17588359231157654.docx-8-Gene
Caption: sj-docx-2-tam-10.1177_17588359231157654 – Supplemental material for Immune repertoire and responses to neoadjuvant TCHP therapy in HER2-positive breast cancer  Click here for additional data file

Genes (92): SCN1B WDR17 ZNF689 SYBU TNFRSF8 UNC13C RPS6KA6 DYNLT5 NRL SCGB2A1 PDK1 OSMR VOPP1 OGN NTRK2 TF OTOF STC2 SLC24A2 TEKT5 PADI3 SMYD1 PTN PFN2 SESN3 WNT10A NDUFAF6 SLC19A2 WASF3 TNFRSF1A SREBF1 MYOM1 SELENOK PIR RCAN3 WNT5A PBX4 WARS2 UPK3A MED12L SLC35E4 MYO15A TLDC2 RAB15 OPRL1 VTN SPATA20 SLC6A3 RGS11 MED13 NTSR1 WDR62 SUPT6H POLR1F TIAM1 PTPRR PDK2 PIGZ TMEM40 TXNDC16 VSIG2 SPAG17 PLPBP SGK3 WWP1 SMOX ZNF385B S100A8 TPD52 MTFMT PPAT TP53AIP1 ZNF331 ZC2HC1C SLC35B1 SHD UBASH3B USHBP1 MPHOSPH6 PDSS1 UGCG PGGHG SYT5 TNNT2 NSF RNF185 SLC26A3 RSAD1 PPP1R9B TUBB2B NEFH RFX2
Column: sj-docx-2-tam-10.1177_17588359231157654.docx-8-Gene_1
Caption: sj-docx-2-tam-10.1177_17588359231157654 – Supplemental material for Immune repertoire and responses to neoadjuvant TCHP therapy in HER2-positive breast cancer  Click here for additional data file

Paper: PMC9972050
